Gene lists read by software from the paper's tables and supplementary files (Rummagene). Names were converted to human gene symbols, whatever the organism studied; row order is not kept.

Genes (13): AP3B1, CIITA, CTNNBIP1, DKK3, EPG5, HPS3, HPS4, KITLG, LYST, SLC38A8, TYRP1, VPS33A, WRN
Column: genes-14-01035.nxml--Genes
Caption: coat color candidate gene, including five nonsynonymous mutations and 14 synonymous mutations in SNPs (**Table 1**)  Mutant genes informationCIITAAP3B1ICATLYSTHPS3GSK3-βDKK3EPG5TYRP1WRNSLC38A8HPS4VPS33ASCF

Paper: PMC10218528
